Paper: PMC8429571
Source: Rummagene, which extracts columns of genes from supplementary tables. Genes are given as human symbols even where the study used another organism, and not in the table's order.

Column: 41598_2021_97454_MOESM1_ESM.docx-2-Gene; 41598_2021_Article_97454.nxml--Gene
Caption: Neoplasia Information Exchange (GENIE) database9. Patient age in the cohort is captured as "< **1**  Supplementary Information
Genes (18): APC, ARID2, BRAF, CBL, CDKN2A, CDKN2B, CREBBP, EGFR, FBXW7, MSH6, NF1, PTEN, PTPN11, RB1, SOX2, STAG2, SUZ12, TP53

Column: 41598_2021_97454_MOESM1_ESM.docx-3-Unnamed_0
Caption: Neoplasia Information Exchange (GENIE) database9. Patient age in the cohort is captured as "< **1**  Supplementary Information
Genes (36): ARID5B, ATRX, CDK4, CDKN2A, CDKN2B, CDKN2C, COL7A1, DOCK8, EGFR, FANCM, FAT1, GLI1, IDH1, KAT6B, KDR, KIT, KMT2D, MDM2, MDM4, MTAP, NF1, PDGFRA, PIK3C2B, PIK3CA, PIK3R1, PRKDC, PTEN, PTPN11, RB1, SETD2, STAG2, STS, TEK, TERT, TP53, USP28
